Paper: PMC6441099
Source: Rummagene, which extracts columns of genes from supplementary tables. Genes are given as human symbols even where the study used another organism, and not in the table's order.

Column: 41419_2019_Article_1524.nxml--Enzyme
Caption: Many review articles have focused on the various effects of transcription factor phosphorylation**1**  The main regulatory mechanisms of transcription factor lysine methylationEZH2SET7SMYD2SET8NSD1SETD6Unknown
Genes (6): EZH2, KMT5A, NSD1, SETD6, SETD7, SMYD2
